Gene lists read by software from the paper's tables and supplementary files (Rummagene). Names were converted to human gene symbols, whatever the organism studied; row order is not kept.

Genes (8): NDUFA2 C7 C6 CD80 C3 C2 C5 C4A
Column: openreseurope-3-17853.nxml-Table_2-ID_1

Paper: PMC10873543
